Gene lists read by software from the paper's tables and supplementary files (Rummagene). Names were converted to human gene symbols, whatever the organism studied; row order is not kept.

Genes (5): NUP42 KLHL7 DLGAP4 NUP50 SYTL2
Column: epi-25-0949_supplementary_table_12_suppst12.docx-0-Gene

Paper: PMC12784150
